Source: Rummagene, which extracts columns of genes from supplementary tables. Genes are given as human symbols even where the study used another organism, and not in the table's order.

Genes (78): IMMT, SDHA, EEF1A1, ANXA5, EEF1G, CRP, VDAC2, PHB1, ATP5F1B, GSN, GNB2, HSPA9, TKT, ACTA1, EHD1, H2AC4, RRBP1, TOMM40, ATP5F1A, LMNB2, EEF2, TUBA1B, LRRC72, COL6A2, LAP3, LMNB1, BCAP31, CALR, UQCRFS1, HSP90B1, HSPA8, HSPA5, MT-ATP6, NDUFS2, GLUD1, TPM2, SSR4, SAMM50, HSPB1, ANXA3, TXNDC5, ACO2, AIFM2, SDHB, SUCLG2, ALB, CS, CHCHD3, RPN1, HSPD1, PDIA3, ANXA2, UQCRC1, NDUFS1, NDUFV1, CSN2, ANXA1, TUFM, LTF, H4C7, CSN3, UQCRC2, BDH1, APOA1, FABP3, PRDX1, ACTC1, ETFDH, ACTB, LMNA, HSP90AB1, ATP5F1C, ANXA4, CYC1, TUBB4B, ATP5PO, DLD, CSN1S1
Column: pone.0151599.s002.xlsx-Folha1-Unnamed_5
Caption: with CCB and identified with MALDI-TOF/TOF. Detailed information of protein identification is presented in **S2 Table**  Protein identification by MALDI-TOF/TOF analysis.(XLSX)  Click here for additional data file

Genes (27): NNT, NDUFV1, NDUFS8, ATP1A1, MT-CO2, UQCRC2, SDHA, ATP5F1C, NDUFS1, SLC25A4, CYC1, COX6C, SLC25A6, BDH1, NDUFS2, UQCRC1, NDUFS3, NDUFB10, VDAC1, HSPD1, ATP5F1A, ATP5PB, ATP5PO, ATP5F1B, NDUFA13, GLUD1, COX4I1
Column: pone.0151599.s001.xlsx-Folha1-Unnamed_2
Caption: Detailed information of the identification of proteins is reported in **S1 Table**  Protein identification by nano-LC-MS/MS analysis(XLSX)  Click here for additional data file

Paper: PMC4816393
